Paper: PMC12335816 (part 1 of 13)
Source: Rummagene, which extracts columns of genes from supplementary tables. Genes are given as human symbols even where the study used another organism, and not in the table's order.

Column: NIHMS2099510-supplement-3.xlsx-DLAM_gene_sets-Unnamed_1
Genes (284): PGAM1, CD200R1L, TTYH2, NRP1, RPLP1, MAN2B1, LGALS3BP, SCPEP1, RPL18A, RPL32, CD52, RPL37A, COLEC12, PTCHD1, TMEM163, ATP6V0E1, RPS9, PPT1, PIGY, ST14, SORBS3, ANKH, GPR137C, NDUFA1, B2M, RPL14, FLT1, AXL, FABP3, CCL3, LPL, RPS3, PRDX1, SYNGR1, RPS3A, CTSE, CCL4L2, CTSB, TYROBP, DHRS3, SDF2L1, PSAT1, APOC1, MYO5A, CH25H, RPS18, BHLHE40, CD84, RPS10, CRLF2, GOT1, SAMD4A, NACA, RPLP2, TSPO, ATP6V0C, IFI44, SULF2, CXCL14, ANXA3, RPSA2, RPL11, DPP7, TMEM176A, EEF1B2, CCL15, CTSS, RPL3, FAM20C, CREB3L2, CPD, ATP1A3, TPT1, PLBD2, NDUFS6, FABP5, EEF1G, RPL22L1, CD300LB, RPL35, NAGLU, MATN4, BAIAP2L2, SLC25A47, APOE, COX6A2, GAS2L3, FBLIM1, ATF3, GBA1, NPM1, KCNMA1, RPS5, RAMP1, CAPG, FGL2, ST8SIA6, GSTM3, RPS12, TNFSF8, PLD3, ACACA, FUCA1, DKK2, PERP, HINT1, SCARB1, NICOL1, ATOX1, FXYD6, GPR65, RPS15, ECM1, SDF4, GAS7, CD5, RPS19, APLP2, ADARB1, CTSZ, SPP1, CD74, PRDX4, CORO2A, RNASET2, RPL8, IGF1, RPL4, RPS28, COX4I1, CTSD, NDUFA6, TMED3, BAMBI, RPL13A, PLIN2, RPS27A, CCL4, ASB10, HMGN3, CD34, DPYS, RPL35A, FAU, CADM1, CLEC7A, CREG1, CYBB, VPS13C, ANXA5, CCL3L3, PDCD1, FCER1G, RPL38, RPL23, GSTO1, EEF2, ATP5MF, BCL2A1, UQCR11, TPI1, GPNMB, GNAS, RPS16, MAMDC2, NPC2, ADSS1, TMEM205, PLEKHH2, ATP6V1C1, TLR2, GLA, TCAP, CD72, USP12, ATP6V1F, CHST2, CD200R1, RPL6, HLA-DQB2, RPS21, LGI2, RPS14, RPS11, SERPINE2, ACTR3B, PDGFRL, HPSE, GLIPR1, SLAMF9, RPL18, COX7A2L, VAT1, SSR4, RPL34, COX6A1, CCL23, APOC4, RPL39, KCNJ2, LDLRAD3, MAFF, CST7, SHISA5, CHST11, CD63, GRN, PGAM4, EGLN3, RPS20, IL4I1, KIF1A, CTSA, NEXN, RPS15A, PLAUR, MPEG1, CD9, TIMP2, GUSB, GM2A, GLB1, KIAA1217, NCEH1, MIF, ITGAX, AQP6, DNAJB14, TREM2, RFTN1, ACTR3C, CSF2RA, RPL13, RPL37, TAF10, ATP1B3, PEA15, COX8A, INF2, GHR, MRPL54, EPHX1, ATP6V0D2, CXCL16, ANKRD55, HEXA, RPL12, MYO1E, CCK, RPSA, CD83, FTL, LDHA, LOX, LRPAP1, ARRDC4, SH3PXD2B, GALK1, PRR5L, CSF1, IL18BP, PFDN5, SLC2A1, PGK1, CXCR4, ALDOA, RPS8, RPL10A, CCL18, ADCY3, APBB2, USE1, CSTB, SOAT1, SLC11A1, RPS26, HIF1A, BRI3BP, RPL7, SCD, ZNF618, RPL22, TOX2, TPD52

Column: NIHMS2099510-supplement-3.xlsx-DLAM_gene_sets-Unnamed_2
Genes (28): SPARC, RHOB, PRMT2IP, CD164, CRYBB1, MARCKS, CCR5, MAF, SERINC3, CMTM6, LGMN, SIGLEC6, TMEM119, SRGAP2, SRGAP2C, CSF1R, SRGAP2B, P2RY12, SLCO2B1, GLUL, SELPLG, GPR34, LPCAT2, TXNIP, CX3CR1, RGS2, P2RY13, CD33

Column: NIHMS2099510-supplement-3.xlsx-DLAM_gene_sets-Unnamed_3
Genes (198): TNNI2, PLAUR, SDK2, ATP6V1A, LPL, SERPINE2, TMEM9, CST7, RAP2B, RASSF3, PTGER4, RAMP1, NDUFA1, TP73, PROCR, PRDX1, USP12, IGF1, PAOX, SLC2A6, PMVK, TMEM205, TMEM120B, ANXA4, HIF1A, MIF, GBA1, CLEC7A, MYO1E, FKBP2, GLB1, ECHS1, EEF1A1, SC5D, FDPS, SQLE, PLIN2, CAPG, MAGED1, VAT1, MGST3, PSMG4, EGR2, CD72, GPNMB, CXCR4, GOT1, DCSTAMP, CITED4, SULF2, COQ7, FKBP1B, SIVA1, SIRT2, ROMO1, CTSB, TECPR1, LRPAP1, DPP7, RFTN1, NCEH1, CHST10, AKAP5, IRAG2, SH3PXD2B, PLEKHM2, PSAT1, LSM4, YDJC, PIN4, GSTO1, DNASE1L1, CREB3L2, ANKH, CHST2, TIMP2, SCPEP1, GGH, BCAR3, CADM1, EFEMP2, STX3, PGK1, GUSB, USP30, BHLHE40, ADAP1, GAS7, TMEM178A, S100A1, ITGAX, PLAU, APOC2, SDF4, GGCT, DTNBP1, SDF2L1, FUNDC2, APLP2, TMEM106A, CDK18, RPSA, CSF1, IFNAR2, UAP1L1, BRI3BP, CORO1C, MPP4, NAGLU, RELL1, EFNA5, MCOLN2, DDRGK1, TMEM176A, PDGFC, CREG1, GYG1, METRN, HSCB, CD68, GFAP, NBL1, SMPDL3A, APOE, RPL23, SLC25A44, CADM4, FAM20C, MBP, LY9, GNG12, PLD3, CHST3, DDX31, BAIAP2L2, DNAJC21, AXL, GAS2L3, ANTXR2, ARRDC4, BNIP3, GSTM3, CD5, CH25H, TPD52, ADSS1, CD63, GAPDH, ANXA5, TPI1, GPR162, SPEG, MDFIC, MYO5A, RGS16, CACNA1A, EML2, ASPNAT, APBB2, EGLN3, UBXN11, ACACA, VKORC1, CPQ, PKM, CIB2, FABP5, TMED3, GPR65, ST14, HLA-DOB, FUCA1, FABP3, LGI2, ARMC2, HCST, NMB, CXCL14, TTYH2, HPSE, SYNGR1, MRPL30, SPP1, CD84, EIF4B, PLBD2, COL9A2, NICOL1, MAMDC2, AMDHD2, DNAJB14, CPEB1, EPHX1, GNPTG, ROPN1L, NEIL2, ALKBH2, IL4I1

Column: NIHMS2099510-supplement-3.xlsx-DLAM_gene_sets-Unnamed_4
Genes (113): SLC7A8, FGD2, GIMAP6, TLE3, NCOA3, PLD4, LTC4S, FBRSL1, CALM2, MFNG, PTGS1, HCK, SLC5A10, SLC40A1, IL6R, TGM2, ABCC3, MTUS1, ACTG1, CHST7, LRRC3, ADORA3, CCDC88B, STING1, GPD1, MARCKS, SLC2A5, SIPA1, GP9, LRBA, SERPINF1, P2RX1, CMTM7, LST1, GIMAP1, CRYBB1, CX3CR1, S100A9, ADRB2, SGSH, ICOSLG, RGS2, SLC26A11, ALOX5AP, ITPR3, SLC10A1, CCR5, ARHGAP4, CYTH4, NCAPH, SLC13A3, PDLIM4, CHSY1, LTB, S100A8, ENG, ABHD15, H4C5, SERINC3, MYO1G, ASB2, P2RY13, PLXNB2, SLC46A1, KCNK6, STAB1, EXOSC2, BIN1, ARHGAP22, TMEM119, TUBA1B, SELPLG, ZYX, EPHA2, CASS4, TMEM63A, GOLM1, FRMD4A, TSPAN18, KCNIP3, ITGA9, VIPR1, ETV5, CMTM6, GARNL3, ADGRG1, LIMD2, KCNK12, CEBPD, MGAT1, NRM, VAV1, PRKCA, DOK3, IVNS1ABP, LYL1, TMEM44, ELK1, ABL1, BANK1, SNTA1, FAM110A, JUN, ARID3B, TXNIP, RPS6KA1, PDE2A, GLUL, ZFP36L2, SLCO4A1, MTSS1, LRRC25, P2RY12

Column: NIHMS2099510-supplement-3.xlsx-DLAM_gene_sets-Unnamed_5
Genes (178): GAS2L3, MYO1E, CD83, CTSE, CADM1, MT1F, EPHX1, CD63, RAMP1, APOE, CST7, CH25H, CD72, GCNT2, TSPO, RPSA, DKK2, SPP1, IFITM2, FABP5, SLC16A3, MT1X, HACD2, RPL30, RPS14, CCL3L3, CD34, TYROBP, NDUFA1, P2RX4, SLC11A1, FGR, HLA-E, RPL23, GOT1, CD74, RPS2, PLEKHH2, LDLR, RPS3A, MAMDC2, TPI1, TPD52, INF2, RPL21, RTCB, ST8SIA6, CCL18, CD9, HIF1A, PSAT1, DPP7, LGALS3, RPS20, CD200R1L, ACTR3B, PEA15, GAPDH, HLA-A, TRPM1, DGKZ, CTSB, CLEC7A, SOAT1, RPS24, B2M, LGALS3BP, SULF2, ATF3, TLR2, APLP2, FLT1, C3AR1, TREM2, ALDOA, SLC2A1, CAPG, RPS19, EFR3B, CD52, SERPINE2, RPL26, KCNJ2, FTH1, RPS5, TTYH2, HLA-G, CHST2, HLA-DQB1, ACTR3C, LRPAP1, RPS27A, RAB7B, CTSS, CD200R1, ANXA5, PLEK, LY86, RPL27A, RFTN1, CCL3, CREG1, ARHGAP24, MILR1, PLAUR, CCL4, ENO1, HEXA, HPSE, HLA-C, IFITM1, PKM, HLA-F, EGR2, CTSD, SLC2A6, MT2A, AXL, RPL10A, MIF, CTSA, LOX, RPS16, CRIP1, NRP1, CCL23, RPL11, BAIAP2L2, LY9, FGF13, RPL19, GPR65, NCEH1, ITGAX, LDHA, ST14, CYBB, FAU, ARHGAP26, RPL13, IGF1, MYO5A, CD48, BHLHE40, LPL, NPM1, RPS6, ATP6V0D2, CTSZ, LYZ, SCPEP1, CPQ, CCL4L2, CSF1, PLD3, MT1G, CXCL16, GUSB, IFITM3, MT1E, GPI, APBB2, HLA-B, ANKH, SLAMF9, RPS28, LAIR2, NPC2, PLEKHM2, FAM20C, GPNMB, RPS23, EGLN3, ACACA, DNAJB14, ANXA2, CD274, CSTB

Column: NIHMS2099510-supplement-3.xlsx-DLAM_gene_sets-Unnamed_6
Genes (185): LGMN, DUSP6, CEP68, SCOC, SERINC3, ITGA9, PMEPA1, SLC2A5, MEF2A, IVNS1ABP, PDE3B, PRKAB1, TAB2, RSRP1, CALM3, PAG1, RGS2, F11R, PLD1, COL27A1, AKNA, SLCO2B1, SLCO4A1, ADRB2, FCRL1, LPCAT2, ABCA9, STAB1, MPI, CRYBB1, CEACAM1, BANK1, PRMT2IP, SSH2, CALM2, RAB3IL1, CSMD3, LPAR6, DDX5, TPST2, SERPINF1, FAM110A, ITGAM, SIGLEC12, PLXNA4, FRMD4B, ENTPD1, GTF2H2C, ABHD15, SCAMP2, SUSD3, FRMD4A, ABCA1, OPHN1, PNP, ZFHX3, SRGAP2B, SPARC, KLF3, CX3CR1, OLFML3, INPP4B, PICALM, NTPCR, PTAFR, SLC29A3, MTCL2, RPS6KA1, BIN1, SIGLEC8, ROGDI, TJP1, SCAMP5, SALL1, CEACAM6, TSPAN18, SNN, CSF1R, CMTM6, WASF2, EEIG2, CTC1, NRIP1, GNA15, SH2B3, MTUS1, MTSS1, TCF7L2, FCHSD2, VSIR, GRAP, SRSF5, MGAT4A, SLC7A8, COMMD8, RGS10, GP9, CTTNBP2NL, SLC40A1, SIGLEC6, MARCKS, FGD2, TGM2, ASB2, SIGLEC9, SRGAP2C, PRKCA, GLUL, RHOB, CCR5, P2RY12, CEACAM3, PLD4, C1orf162, ELMO1, LST1, EEF2K, IL6R, NUMB, CD33, DIP2B, CMTM7, TANC2, FSCN1, UNC93B1, TXNIP, GPR34, DOCK4, MED12L, SON, PDLIM4, CD164, PGCKA1, DOCK8, IL7R, PTGS1, MFAP3, TMEM204, SRGAP2, ALOX5AP, NFAM1, CKB, EPB41L2, NAV2, MS4A6A, LPCAT3, RBM39, LRBA, DOCK10, GOLM1, LYN, LRRC3, INPP5D, BMP2K, MAF, CLK1, RTN4RL1, IL10RA, ADAP2, HERC2, BIN2, ARHGAP4, CYTH4, TMEM119, SESN1, SLC16A6, SLC1A3, CHD9, ENG, PLOD1, GTF2H2, DAPP1, SEMA4B, P2RY13, ARHGAP27, CALM1, IFNGR1, TGFBR1, IL16, DUSP7, ADGRG1, SELPLG, ZFP69, SIGLEC7, DOK3

Column: NIHMS2099510-supplement-3.xlsx-DLAM_gene_sets-Unnamed_7
Genes (35): FABP5, TRPM1, CH25H, EGR2, CP, ATF3, SPP1, GAS7, COLEC12, TYROBP, IGF1, B2M, MS4A7, CST3, SDC3, MRC1, CXCR4, CD74, CLEC7A, MYO5A, BCAR3, CD63, AXL, LGALS3, ITGAX, ST14, DCSTAMP, CD22, GPNMB, APOE, RUNX3, NPC2, RGS16, CST7, CLIC4

Column: NIHMS2099510-supplement-3.xlsx-DLAM_gene_sets-Unnamed_8
Genes (250): LGALS9, DDIT3, CD9, RPL7, RTTN, SLC37A2, GNAS, RHEB, MSR1, RHOBTB2, RPL10, GPNMB, TUBA1B, RASGEF1B, RNF130, AKR1B1, ZFP36, PPARG, NIBAN1, CTSB, NAGK, PPIF, MTHFR, ANXA5, IPCEF1, CSTB, CD83, RAP2B, PDPN, PLEKHO2, AMDHD2, NPL, NAB2, SH3BGRL3, CD53, ARID5B, CD180, FXYD5, PAG1, CABIN1, ID2, MAFB, LGALS1, RASSF3, CYTH3, UBE2J1, HPCAL1, IL4I1, PLAUR, PRXL2C, PDGFA, AXL, CYSTM1, CHCHD10, PADI2, DNASE2, CPM, NR3C1, CCL3, ZFP36L1, SPP1, CD81, DBI, CD63, HSD17B14, ASAH1, DUSP1, C3AR1, ATP6V1F, SLC1A3, ATG16L2, TMEM52B, PLXDC2, SQSTM1, CITED4, RPL35A, LIPA, CALM1, MS4A7, FCGR1A, GABARAPL1, SOAT1, CTSD, HSPB1, HERPUD1, SDCCAG8, CEBPA, PLEKHF2, RPS2, FABP5, MGLL, PTMS, AP1S2, HEXB, PDE3B, FAM20C, CTSL, MITF, CCNI, EVI2B, PHYH, SIRPA, LRRC39, ADK, YBX1, APOC2, TGFBR1, SMCO4, OLR1, HDAC9, MINK1, GGA1, APOE, TTYH3, GADD45G, TYMP, HLA-DQA1, WARS1, WIPF3, SCPEP1, EDN1, TREML1, PLA2G7, LY96, CCDC88C, SOCS6, SDCBP, IER2, SGPP1, ALAS1, TMEM144, CXCL16, UGCG, CXCR4, SLC25A24, MTHFS, BRI3, CD151, RPL38, CCL3L1, BTG1, CAPG, HLA-DRA, HBD, GSDME, ACTG1, SLC11A1, JUN, PPP1R15A, PTGER4, FABP3, CD68, ATG7, LPL, UAP1L1, RPL14, RPL9, RPL8, LSP1, SMIM29, PPT1, NAP1L1, MPP1, TGIF1, NPM1, MGST3, LIMS1, CD84, KLHDC8B, GK, ZYX, CHI3L1, CH25H, TREM2, SMS, SRI, HVCN1, HLA-DMA, CD37, RGS16, HLA-DQA2, FOS, COPRS, PTPN6, MICOS13, C1orf54, HLA-DQB1, JUNB, RPS28, HLA-DPA1, CDKN1A, KCNMA1, LDHA, SGK1, MICAL1, CFD, CD74, ITGAX, DHRS9, CTSZ, TMEM154, LGALS3, GADD45B, MCRIP2, LITAF, SLC44A2, KLF6, HLA-DRB1, HLA-DPB1, RPL39, PRDX1, CCL4, PLIN2, SNX24, MYO1E, PLPP1, VEGFB, NENF, SH3BGRL, RAMP1, SHTN1, EIF1, TWSG1, SLC43A3, ELL2, LYSET, PECAM1, HLA-DRB5, NPC2, SLC15A3, S100A11, TIMP2, RENBP, RHOC, PLAU, APOC1, VAT1, FTL, GYPC, GUCY1A1, CMTM3, FTH1, SCIN, ERGIC1, S100A13, TMSB4X, ITGB2, CCL2, RPL26, LILRA4

Column: NIHMS2099510-supplement-3.xlsx-DLAM_gene_sets-Unnamed_9
Genes (322): MNDA, SMIM30, HSBP1, SLC15A2, SPNS3, SLCO2B1, MEF2C, TMIGD2, USP53, LYVE1, SELPLG, SCAMP2, CD302, NAIP, UBE2N, CX3CR1, ERP29, GAL3ST4, LMAN2, PGK1, CYTH4, STING1, SMAP2, DEPTOR, GIMAP6, SMYD3, MPEG1, GABARAPL2, VSIR, MGST2, SRGAP2C, OAZ1, PIP5K1B, OAZ2, SPNS2, FLOT1, TMBIM4, IFT74, LAMP1, EI24, AIF1, CYBB, ICA1, ADISSP, CCND1, LYL1, EGFL7, DAGLB, SUSD3, GSTM3, NBL1, LGMN, CANX, MLEC, RAB3IL1, RB1, MAF, HMGB1, MATK, TMED2, CSF2RA, HPGDS, SLC40A1, SSBP2, IGSF6, GLIPR1, ADGRG1, LPAR5, ME2, BRK1, CARD11, POGLUT3, BRAT1, VCP, C1QA, PPP1R18, SYT6, RAC1, PALD1, PPIB, GIMAP1, SPINT2, NDUFA5, KCTD12, SLC3A2, STMN1, RAB5C, PACSIN2, DAB2, GLUL, SUMO2, NCKAP1L, SLC4A7, SERPINB6, IDH2, NDUFC2, RGS18, H3-3A, P3H2, PDIA3, UQCR11, TSPYL1, PRKCA, MARCKS, IGF1, GPR34, CD53, P4HB, SPCS2, A2M, NUCLEOLIN, TLR10, SLC12A5, FRMD4A, ITM2C, SLC16A3, TIAM1, GNA15, RBM19, PTMA, ADI1, MANF, SELENOT, PLXDC1, WASF2, NSL1, PLD4, SPECC1, DDOST, VDAC1, TECR, HCST, SSR1, TMBIM6, OSTF1, TESC, SCARF1, TMCO1, GSN, RGS10, ALOX5AP, PLVAP, HCK, STAB1, PRDX2, HNRNPK, TM6SF1, FCGR3A, SLC7A8, TBXAS1, CYSLTR1, CALM2, RGS19, MYDGF, GIMAP4, FOLR2, MORF4L1, DGKZ, TPI1, TAL1, LY86, SELENBP1, PLD3, EIF4A3, FOXN3, DEXI, AAMP, CREG1, CAPZB, TM9SF2, MDM4, NT5C, RASAL3, TMEM50B, H3-3B, CALM3, ARHGDIB, INTS10, SEMA4D, MERTK, EMB, MKNK1, HTRA1, TMED7, ITM2B, CECR2, RHOB, PDIA4, IL3RA, TSPAN7, SNX18, LAPTM5, UBL3, C12orf75, OLFML3, SSR4, GPR183, PTPRE, AP1B1, IER3, ARF1, PDLIM2, SUCNR1, SLC29A3, FES, P2RY12, MAP4K4, DAZAP2, SEC11C, DAAM1, ENTPD1, IL6ST, LPAR6, SKP1, H1-0, ENG, P2RY13, CSF1R, IRF8, CRYBB1, AOAH, GAPDH, SCP2, SRGAP2B, LAIR1, MEF2A, SERPINF1, KCTD5, GSTM4, MRC1, PDIA6, HSP90B1, SRP9, SINHCAF, IGSF21, CCDC50, TLE5, JAG1, RIN2, ITPR2, EZR, SELENOF, TPM1, TNFRSF21, RBM38, EID1, PAQR7, PFN1, DDX5, CYBA, TMEM119, IL16, SRGAP2, WLS, PIH1D1, PPHLN1, APPL2, FKBP1A, ARL6IP5, C1QC, CD99, APLP2, VSIG4, FSCN1, BIN1, PRPF38B, NINJ1, ARPC1B, CNPY3, FIRRM, NPC1, C3, RTF2, GAK, TGFB1, CORO1A, SFMBT2, TMEM59, TNFRSF13C, APBB1IP, FGD2, PTGS1, KDELR2, SIGLEC10, ADAP2, SFT2D1, LTC4S, OSBPL11, PDK4, NDRG2, TLE4, SH2B3, ACY3, TMEM273, CST3, CALR, PPP1CC, RPN2, CYFIP1, ARF4, BIN2, GPN3, TMED9, HSPA5, CMTM7, XBP1, FCGRT, UBB, NHSL1, ABCG2, TNFRSF1A, OTULINL, CKB, HNRNPA2B1, SERPINB9, RUBCNL, YWHAH, ARHGAP12, FPR1, GATM, RNASE6, YWHAE

Column: NIHMS2099510-supplement-3.xlsx-DLAM_gene_sets-Unnamed_10
Genes (108): PRR5L, SPP1, TTYH2, MYO5A, SOAT1, APOC2, ST8SIA6, CTSZ, CXCL14, CXCR4, MDFIC, PLIN2, CH25H, CYP4V2, ANKH, LPL, CD22, IL1R1, CD200R1L, CST7, SERPINB6, CADM1, FBLIM1, VPS13C, CLEC7A, FAM20C, BCAR3, KCNJ2, PIANP, GNAS, CD9, PLEKHH2, GNPTAB, CD72, LY9, XYLT1, ELL2, HIF1A, PLEKHA1, ACTR3C, CD83, TYROBP, CD274, SOCS6, INF2, APBB2, ANXA5, CHST2, BHLHE40, CDK18, LAG3, ST14, SULF2, MFSD12, DKK2, MMP12, LGALS3BP, RFTN1, ATP6V0D2, ASPH, PLAU, CACNA1A, CAPG, P2RX4, COLEC12, GOT1, CTSB, RAI14, ANXA4, ACTR3B, ITGAX, SYNJ2, CHST11, CSF1, S1PR1, LGALS3, FABP5, SPEG, LRGUK, GPR162, APOE, CD34, LOX, NRP1, SRXN1, VAT1, RAP2B, MAMDC2, CPD, LYZ, MITF, SERPINE2, NCEH1, IGF1, PSEN2, TLR2, SYNGR1, SLC41A2, EGLN3, CD200R1, GAS2L3, CPEB1, RASSF3, OSBPL8, CSPG4, AXL, PTGER4, GPNMB

Column: NIHMS2099510-supplement-3.xlsx-DLAM_gene_sets-Unnamed_11
Genes (1013): WDR37, NFKB1, PML, BTG1, TP63, ENOSF1, SESTD1, GYPC, ACER3, TPRG1, SNX10, MACROH2A1, ITGA6, MYO9A, SLC23A2, TNFRSF14, CHSY3, CERT1, ANKRD28, NSMCE2, GFPT1, HSP90AA1, UBAP2, BCL2A1, SERPINE1, LYPLAL1, GNG7, TMEM144, MTHFR, RFX2, PLEKHM2, TSHZ3, SLC25A43, ATXN1, PDE4DIP, CNGA1, EEPD1, AGAP1, DHRS9, NUAK1, SGPP1, HS3ST3A1, LONRF1, RRN3, SPATS2L, IRAK1, SYT17, ZC3H12C, NLRP12, RAB1A, NIN, VEGFB, GAS2L3, ERGIC1, CPEB1, STX18, PMFBP1, HIP1, CYP27A1, GBE1, STIM1, ROR2, ANOS1, GPNMB, USP6NL, TSPAN4, PDE4B, CXCL16, RASSF3, BACH2, LSP1, MFSD2A, MCL1, SLC19A2, NSMAF, MICAL2, STAT1, PTK2B, EMILIN2, MAPK6, DLEU7, CTSL, NAMPT, ITGAV, HEXB, NAGLU, KCNJ2, FGR, FABP3, TMEM255A, ETV5, DGKH, ANKRD36C, SMAD3, MICAL1, EPAS1, KIF13A, PLXND1, MAP3K20, STEAP1B, COLEC12, HSPB1, ABHD2, DENND4C, ITSN1, CCL3, BIN3, CORO1C, DYNC1H1, MAN2A2, FRMD3, NLK, RHEB, LILRB3, MAP3K9, LPP, LILRA6, DTNA, CDC42EP3, AGAP3, FLT1, AREG, NHSL1, PC, PEAK1, ZBTB46, CCDC57, WHAMM, NR4A3, SQSTM1, STX3, FBXW7, LYST, ZC2HC1A, ABCA5, SPATA7, ZNF804A, SIPA1L1, JUNB, CTIF, BAIAP2L2, CA2, PADI1, ACSL1, RGS2, PRKAR1A, RAP2B, FAM107B, PGM1, CORO2A, LGI2, GPX3, RAF1, SCIN, ST18, TMEM164, TRIM14, RNF19A, HDAC9, BCL2L1, GABRR2, SLC46A2, MBD4, PTPRG, DDX60L, ARHGEF10L, P2RX7, CDS2, SH3BP5, SIGLEC1, ATP6V0D1, SCPEP1, ITGAL, IFIT3, GAS7, SNTB2, SH3RF1, WDFY1, AXL, SLC25A25, ADAMTS2, PTPN12, SLC11A2, GCNT1, ARL4C, ME3, PLEKHA5, LRRC39, PDE8A, BLVRB, PITPNB, DPYD, BCL2, SLC25A13, HSD17B14, SGCG, NAALADL2, LCORL, EHD4, NBEAL2, NRP2, HLCS, PPIF, DTX1, MDFIC, XYLB, TRHDE, UGCG, OLFM2, EGR3, SH3PXD2A, IER5L, KLF7, RGS1, NCK2, MTSS1, SCIMP, MLLT10, CCDC88A, SAT1, SWT1, RNF130, GLDN, UPP1, DOCK3, PTGER4, ATOH8, KLF11, AGO2, RBM47, RAB27A, PMP22, IL4I1, RRAGD, STARD9, CDCP1, ZNF385D, KCNAB2, SORCS1, MANBA, PPARGC1B, CPQ, MAMLD1, SLC44A2, ATP6AP1, LPL, C1orf54, CDK6, SNX8, SASH1, MAPKAP1, VAV3, CLEC5A, EGR1, SMS, FRRS1, DNAAF9, SULT1C2, MORC1, SLC37A2, PDGFC, ALDH1L2, NOTCH2, ADGRD1, PLEC, RHOQ, SNED1, DCSTAMP, GABARAPL1, MICU1, TWSG1, PTPDC1, PPARG, DUSP1, HERPUD1, UBASH3B, GOLIM4, LDLRAD3, ZCCHC2, MITF, KLRD1, DGKI, SDK1, AP1S2, CH25H, PPP1R21, TEC, AP2A2, CHMP4B, GPR157, TULP4, LIPG, ATP6AP2, CDKN1A, MAFB, SMCR8, MROH1, GK, NAB2, GPD2, TIGD4, WBP1L, TPP1, LIMD1, SPHK1, TEX2, MSR1, NFKBIZ, CPM, ERN1, TNFAIP2, MFSD1, CD6, ATP6V1C1, UBE2J1, LRFN4, ARFIP1, PLEK2, PPM1H, APP, PRKCE, STXBP1, SEL1L3, CLEC19A, LIMS1, ZFYVE26, TMEM117, NIBAN2, PLEKHA1, TPCN2, TMCC1, ZFP36, IFNLR1, MAP2K3, SALL4, DIAPH1, TIMP2, TALDO1, TRPM7, LGALS9, VAT1, IL15, HGF, ALPK3, RASL10A, ARHGAP42, BCAT1, FHAD1, ANKMY1, ANKRD10, LILRA4, NAV2, ADARB1, AVPI1, MBP, EMP1, SIRPA, OLR1, BIRC7, RAMP1, EDN1, RASA3, TMOD1, SORCS2, FARP1, ZNG1B, FBP1, YWHAZ, KCNQ3, AAK1, ADCY3, LMNA, BID, ANKRD33B, NFX1, PGD, MTCL1, THEMIS2, TTYH3, ANKRD12, C2CD3, KLHL6, TREM1, TOP3A, NEU3, USF3, PLEKHG1, CADM1, IGF1R, TYMP, NTRK3, SLC38A6, PCLO, STX4, ACOT11, RNF217, WARS1, PLA2G4C, SDS, SLFN11, SLC41A2, ASTN2, VWA8, DENND1B, ERCC6, RGS12, GALNT11, FLACC1, ARL8B, TBC1D2, FTH1, FGD6, ZNF438, OPTN, IFI6, MAP4, APOBR, MGST3, SMCO4, PDE3B, STX6, HS2ST1, CCL4L2, TPD52L2, PARVG, ATP1B1, PARVB, LIPA, FCMR, ARHGAP10, UBE2R2, LGMN, OSM, ATG16L2, PLAU, HIF1A, CRTC1, APOC1, UACA, SPP1, EMP2, TFRC, ZNF532, RTTN, CHLSN, UBA6, FSD1L, PXDC1, FKBP15, NAV1, CEBPA, SEC24D, SLC16A10, ZPLD1, PLIN2, PRKAR1B, FAM20A, USP4, EGR2, PARP12, CD84, HPCAL1, NUP210, ZHX2, NUPR1, ADGRE2, APOE, HM13, NFIL3, PCGF5, FCHO2, NFE2L2, SERINC5, SOCS6, CELSR1, CD44, BHLHE40, CHSY1, SNX24, CLCN6, GRAMD4, ZDHHC18, ALAS1, GPATCH2L, RAB42, FCGR2B, PAPSS1, AMDHD2, RALGAPA2, TGFB2, HIVEP1, RXRA, HIVEP2, AMZ1, TEAD1, ADAM17, EIF2AK2, DAB2, EML6, CD58, PEPD, FMN1, WDR1, TXNRD1, ZFAND5, PSTPIP1, VPS41, GPI, OXSR1, ABCC6, LCP2, ITGB1, TREML1, JOSD1, ADAMDEC1, GPRIN3, NDUFAF2, SLCO3A1, ARHGAP17, ANXA2, REV3L, PLXNC1, GNA13, CD163, ADK, HDAC7, ABCA1, DAPK1, FAM81A, UBC, RUSC2, CAST, MAEA, SMIM3, MAP4K3, ATP6V0A1, CTSB, SNX30, SAMSN1, WIPI2, MFHAS1, SLC2A9, LARP1, PDXDC1, RGCC, TOM1, CDK17, PKM, SGK3, LONRF3, TSNARE1, PIGR, MPP1, ESYT2, SRGN, SNTB1, AGO1, ZYX, JARID2, FPR3, CPNE8, CNKSR3, SDC2, ADAM9, PDGFB, FLVCR2, MCTP1, MAPK10, CD82, PRR5L, OAS2, MINK1, PLBD2, DYRK4, CYTH1, PFKL, ID2, ITGAD, PDLIM5, CUX1, DPYSL3, BASP1, CTNNB1, GPR137B, IKZF3, GALNT1, INF2, LPCAT1, FNDC3A, TMEM120B, CYTH3, VIM, CFDP1, FGGY, CCL4, RNMT, CD276, FLNA, ME1, MATK, ATP6V1A, ITGA4, CD83, DMXL2, ASAP1, WDR81, HTR7, TAMALIN, SOAT1, LIMK1, CUEDC1, EPHB1, NPC2, NCEH1, SPIRE1, AP1S3, FOSL2, ATP10D, HEG1, CTDSP1, HBEGF, METRNL, FABP5, PPFIA1, MAPK13, PIR, MRAS, HSPA9, ZNF331, MLPH, IQSEC1, LRCH1, GADD45B, TIPE3, ACTN1, MYO1D, PFKP, GSAP, SPG21, MAP3K2, ACP5, S100A6, RASA1, DNAH14, ANXA5, ANK2, ATF3, NEK6, CYTIP, SMAD7, RILPL2, DENND2D, FMNL2, CSGALNACT2, SLC22A15, PLD3, SLC9D1, GFOD1, TNS1, ITGAX, C3orf62, TRIM47, NRP1, SYTL3, STARD13, NAGK, ATP9A, SLC7A1, SLC36A1, MAFG, TNFSF18, CR1, MALT1, PARP4, ANKRD6, NFATC1, ZSCAN5A, PPM1L, TTC7B, BMF, TDRD9, ALDH1A2, COL22A1, CNPY3, NECAB2, CYP19A1, PEBP4, SLC15A4, OAS3, PLXDC2, YBX1, RENBP, AKR1B1, ARHGAP18, AZI2, CAPG, CHID1, PLAUR, PRKCH, RNF13, ENPP1, PIK3IP1, ENAH, DNAJC5B, PDPN, RARA, IQGAP2, GNG12, FOXP1, SPON2, MYO1E, GSR, VPS8, IFI44, TRAF3, CBL, DUSP10, C1orf21, LITAF, ALCAM, NAA16, SLC9A7, KLF6, DUSP4, TANC2, WDR91, MACC1, DLGAP4, FAM135B, ST3GAL1, SND1, FAM20C, CEBPG, GNA12, CSF1, ARFGEF2, PLEKHA2, OTOA, RND3, MX1, DCLK2, MAP2, UNC13B, NAP1L1, HELZ2, SYNE3, GNB4, CD9, DOP1B, DBI, INPP5A, RHOBTB2, BCL6, PTPRA, VAC14, DPEP2, NR4A1, SAMD4A, AFF4, RTN4, VEGFA, GALM, USP36, AR, TOP6BL, GNAS, SULF2, SNX9, JUN, PLXNA3, GADD45G, GALE, DGKG, IFRD1, RDX, LTA4H, CRACD, VPS26A, TOLLIP, AQP9, SPIDR, SLC47A1, IQCK, S100A10, MGAT1, RASGEF1B, HAGHL, FOS, IFT122, RAB7B, ARPC2, NCF2, THOC1, CACNA1A, ITGB2, BICD1, SLC1A3, SANBR, PRKX, SLC11A1, GTF2IRD1, PI4K2A, SH3GLB1, ANKRD11, FERMT3, ZNF385B, FAM110B, SUSD1, DHDDS, CRTC3, ABCC3, PANX1, SGK1, FN1, WDR11, TGFBI, GCLC, NEDD4, MYO9B, GABRB2, LRRK1, FNIP2, PDE7B, CREG1, PLA2G7, PLA2G15, MYO10, SYAP1, SLC3A2, CDK14, SPAG9, TMEM51, ATG7, IPCEF1, AMDHD1, TUBB6, CHI3L1, RHOB, NADK, CXCR4, SLC18B1, RANBP2, EFR3A, NLN, ZNF618, PDLIM7, WIPF3, CLIP4, IFNGR2, RSRP1, ADTRP, FNDC3B, SHOX2, DENND2B, IRAK2, WWC3, TGFBR1, TSPAN32, KCNE1, IQGAP1, PGBD5, TTL, DOC2A, PNPLA7, NR4A2, MAN1A1, BMPR2, PTCRA, NCAM1, UST, IFI44L, CBFA2T2, SORBS3, CAMKK1, ABLIM3, PTPN22, MX2, UBXN2B, EHBP1L1, TPCN1, STK10, LGALS3, TMEM154, ZFYVE16, NEDD9, FBXL5, A2M, PRELID3A, MFSD6, GGA1, SWAP70, PCSK5, PPP1R14C, CARS1, ADGRE5, ITGA3, RORA, OTUD1, CD180, RGS16, ALDH3B1, PDGFA, PYGL, SLC17A9, UBR4, SLC15A3, STK40, STK39, AGPAT4, LGALS1, KCNMA1, SLC25A24, CD28, ATP1B3, ANKH, VAV2, SLC17A5, SDCBP, CDYL2, KLHDC8B, SFXN3, APBB2, MYO5A, COPA, UAP1L1, PDXK, SCARB2, TMEM140, MELTF, MCOLN1, POU3F1, HTRA4, IL6R, XAF1, GALNTL6, TRIO, RALGDS, PSAP, RNF122, AGO3, CD22, PLXNA1, CYSTM1, LRRC75A, NR3C1, TGIF1, IGF2R, RAPGEF1, SLC31A1, P2RX4, DHX34, NCOA7, FGD5, LRP1, AHNAK, PER1, PATL1, GNS, ATP6V1B2, FTL, MRTFB, TREM2, RSU1, ELF1, CSPG4, KCNJ5, MGLL, CCDC91, CREB3L2, RABEP1, P4HA3, C5AR1, ELL2, KIFC3, MSRA, RTN3, RAPH1, EVA1C, PKDCC, PIK3R5, TTC3, CLMN, XYLT1, ARID5B, TNFSF15, HRH1, NFKBID, IVNS1ABP, PAG1, PPP1R15A, INHBA, ABCC5, IFIH1, NIBAN1, PADI2, HVCN1, LTBP2, NPL, OSBPL8, CLEC4E, ARAP1, ACACB, CCDC93, PLA2G2C, TBK1, USP2, FRMD4B, SLC7A5, ASAH1, PLEK, SH3BGRL, FAM50A, NBPF1

Column: NIHMS2099510-supplement-3.xlsx-DLAM_gene_sets-Unnamed_12
Genes (926): HACD4, KLHL2, IDH2, WNT5A, ARHGAP21, MMS22L, ADGRG5, PTK2, HSCB, UBE2E2, DNAJC10, DGKA, NIPBL, PLCB2, ATP2A3, BCAS3, ZNRF2, ACTA2, HEATR5B, CD40, NDUFAF6, BATF3, MACF1, APMAP, TBC1D14, MYO7A, LY86, PLCL2, SLC12A9, PLAT, NEXMIF, PKN2, ARRDC5, LTBP3, DOP1A, ATM, MACROD2, RNF125, DIPK2A, NEB, C1RL, PAOX, PLD4, NPC1, EXOSC2, PACS2, ZDHHC19, KANK2, CLCN5, STAMBPL1, NCKAP1L, IL13RA1, TRAF3IP3, PRDM11, YAF2, SH2B3, PRTFDC1, USF2, ZMYND11, CMIP, BLNK, MOCOS, PPARD, ARHGAP4, TMIGD3, TUBGCP4, MKNK1, FAM227B, NDE1, SNX13, ICE2, TTC28, FBXO11, YPEL3, PLCG2, CASS4, MKLN1, NBR1, ULK2, FKBP5, SPAG6, ZNF562, APPL2, ZNF217, GLIPR1, KLF12, IL1B, EMID1, PTPN14, ARHGAP32, IKZF2, SULT1A1, CEACAM21, CCDC102A, PALD1, PER3, IRF2, PCBP3, PRKCA, WLS, SEMA6D, DYSF, PCNX1, MYCBP2, CTNND1, MLXIP, PTPRE, NEK10, NCOA5, SPNS2, SIPA1, SLC37A1, GAB2, BHLHE41, GHRL, MCF2L, HELB, AMPD3, ABCG2, MYO1F, MRPL3, TBC1D22A, PDE9A, MCF2, FOXP2, PTPRC, GPR132, WDR70, PIK3AP1, ARHGEF1, MXD4, RNF44, PRPF38B, TBL1XR1, AASS, HAMP, CACNB4, FASTKD1, SRGAP3, GNG2, ZNF791, MAP3K8, NLRC4, ZFHX3, PRR11, MYO18A, HK2, RABEP2, KHDRBS2, LRIG1, FSCN1, PMEPA1, PLAC8, MLXIPL, IGF1, NRIP1, PDE4D, ALOX5AP, NKD1, ERCC3, IFI16, STING1, POLA2, WASF2, KCTD12, ROBO4, CASP10, MCF2L2, ADAM28, CACNA1D, MIS18BP1, PDCD1LG2, TNFRSF11A, EBI3, P2RY6, TATDN3, CST3, APBA2, RPS6KA4, WDFY4, LUZP1, PCED1B, BATF, BRD3, GIMAP6, CARD9, SCRN1, IER3, TNRC6B, RGS10, AOAH, ELMO1, LHFPL2, PRKCD, C1GALT1, TMLHE, GALNT7, DOCK4, FGL2, ABTB3, EFCAB11, CIITA, PITPNM2, TMEM71, MT-ND2, PRRC2B, PDE7A, SPTLC3, TSGA10, AFF3, FAM168A, VSIR, EPC1, MLKL, NINJ1, ACP3, CEP170, IGSF10, CCDC146, NFATC2, MRC2, ABHD3, PPA1, NUDT14, TSPAN33, BBX, PGM5, INTS10, CYBRD1, BANK1, RNASE6, ICA1, PTAFR, MTUS1, PPM1F, ARHGEF6, ZNF846, TPM1, POU2F2, CTTNBP2, HLA-DMB, GPD1L, CD14, PLAGL1, SVBP, PXN, SENP7, ATP11C, RPS24, MAN2A1, RUNX1, GNAI1, NAIP, BIN2, NSL1, VIPR1, APCDD1, CCDC7, RAB11FIP2, PELI2, ANKS1A, PRMT2, ADISSP, CHST11, FRMD4A, STK17A, SSH2, AIM2, LPXN, SUFU, SEMA6B, CYBA, FLI1, KAT6A, SSBP2, ME2, R3HDM1, GIMAP4, ZDHHC14, ADGRB3, SMAD6, TMSB10, ITGA5, SLC40A1, YLPM1, UBL3, TNFRSF10D, DCLRE1C, POC1B, SLC2A5, KIF20B, N4BP2L1, EPB41L3, ZFP36L2, MAP4K4, TNFRSF1A, PLEKHG5, SPRED1, MTERF1, GRIK5, ACSM5, SLC43A2, C17orf67, TVP23A, IL4R, MAP2K6, ARID1A, ZNF652, NCF1, FFAR4, RGS19, CX3CR1, DIAPH2, PACS1, OXR1, LMO7, EED, TMEM175, EVL, GPR137C, P2RY12, PUM1, VAV1, TBXAS1, METTL21A, AFG2A, NECTIN3, NDRG3, ARHGAP24, BACH1, S100Z, CMTM7, ZFYVE9, PAQR7, AIG1, SLC38A9, TMEM106A, NPY1R, TNFRSF21, TNFRSF10B, DLG2, USP15, TRIM38, PIEZO1, RNF150, METTL9, TAPT1, PLXDC1, ZNF641, CDYL, TMCC3, TFDP2, PHC2, RPS6KA5, SEMA4C, ALG13, CHD7, MEF2A, XBP1, CCDC136, TNFSF10, PIK3CD, KIF3C, GALNT10, RASSF4, FADS2, NASP, SPATA6, SELL, LYL1, TM6SF1, HIPK2, KLHL18, RFC3, TMEM170B, BCO2, FYB1, PPM1B, PLEKHO1, RBMX, ABCC4, DENND3, IRF8, RAB39A, STAU2, SPATA18, PLA2G4A, SIRAL2, PREX1, PCNX2, USP32, MCC, GLS, C19orf38, PIP5K1B, ZNF609, TMEM176B, KCNK6, ARHGAP22, LRP8, ERCC1, SPNS3, TBC1D5, TPK1, ANKRD55, TRIM36, GOLPH3, PIP4K2A, FOXN3, RFC2, APBB1IP, GIMAP8, CPED1, YTHDC2, ZEB1, WWC2, KPNA6, LST1, ZNF276, XKR6, WNT5B, AKAP13, CAPZB, SMAP2, CCM2, MED12L, SLC35F3, CD244, SPOPL, B3GNT5, EXPH5, ZNF148, DAGLB, SUZ12, PPP6R2, ZSCAN29, TLR10, SCNM1, CDC42SE2, ZSCAN9, TNRC18, ARID2, AIDA, TP53INP1, FNBP1L, TNFRSF25, SLC38A12, VOPP1, ARID3A, P3H2, KDM7A, EAF2, SFMBT2, PHF3, HDAC8, SP140, CYSLTR1, TET3, STOM, IL1RAP, CD93, RIC1, PSTPIP2, RPN2, RAP1GAP2, EEIG2, PGCKA1, COPG2, SLC4A7, CBFA2T3, LTC4S, SIPA1L2, GGT7, RBMS2, CMKLR1, PROS1, SRC, TLN2, SALL1, RIN3, RERE, USP24, LPCAT2, PFKFB3, BAZ2B, ALOX5, AIF1, ZNF490, N4BP2, CTBP2, SRGAP1, FHIP1A, CCNH, L3MBTL3, MBNL1, GPR34, SP100, TCF4, CD2AP, WBP2NL, MNDA, ZBED5, SCLT1, RNF41, DENND11, TWIST2, PIK3C2B, HSPBAP1, C1QB, RHOH, TMEM119, SNX18, TSPAN5, TBC1D9, DUSP6, ZFP36L1, ARHGAP12, ARHGAP27, SH3RF3, ANKRD22, MT-CYB, SESN3, CCDC50, LMO1, NLRP3, RIPOR2, EPB41L2, MAF, FANCA, POLN, GTF2I, ARL5A, CARD8, RASGRP2, SENP6, MAST3, SLC8A1, IL15RA, EIF4G3, MRPL42, VASH1, ATP8B1, CD86, KCTD5, EML1, ACY3, KIF26B, PTEN, SH3KBP1, NFATC3, SLC49A4, SGMS1, ZNF718, CD300A, PROCR, SIGLEC12, SMARCA1, SRGAP2C, ADGRG6, IL18, CRLF3, ST6GAL1, AMOT, RUNX2, AKNA, RECK, BOD1L1, MTURN, CLSTN1, SIPA1L3, ST6GALNAC3, MEST, WDFY2, MBD5, ZNF467, CLPB, DAAM1, BTBD7, CCND2, DEF6, RASAL3, BIN1, CPNE5, CD274, SLC4A8, SRGAP2B, SDCCAG8, HCLS1, ESRRB, GATM, MAP2K1, NBEA, RHBDF2, PNISR, SLC39A10, PIGX, TBC1D4, PLCL1, C12orf75, TLE4, SUSD3, HAAO, ELAVL4, RBM19, RFX3, FES, FCGR3A, USP53, MFF, C3orf70, DAP, GALNT2, IKBKB, CXADR, MARCKS, PCDH12, SCARF1, TNRC6C, MS4A6A, LAP3, TIAM2, GCA, SETD2, ABI3, SLC22A23, CUL1, CLIP2, AFF1, GAK, MDM4, TET2, TMEM163, TRAK1, ITGA9, CC2D2B, HAVCR1, INPP5D, ZSWIM6, TBC1D1, MCM3AP, ITGAM, MYO15B, SKP2, RAPGEF4, DNASE1, KHDRBS3, RASSF2, DOCK8, ARHGDIB, TMOD2, SF3B1, SLC29A3, STON2, ZNF862, PLXNA2, SPIN1, MRC1, ITPR2, MPHOSPH9, RYR1, ARRB1, RNF216, FAM13A, RAB3IL1, NAV3, FAM117B, CMTR2, BDH1, TERF2IP, TMEM236, TBC1D2B, IVD, JAZF1, SERPINB9, PTPN18, OSBPL6, SUSD6, LDLR, FGD3, SLC25A37, SOX4, ZNF197, SLCO2B1, TMEM39B, MAP3K14, XXYLT1, CSGALNACT1, OLFML2B, SLC15A2, MBNL3, CASP1, ATG4C, DISP1, ZNF362, CD4, FOXO1, GRAMD1A, RPS6KA1, CREBBP, PIK3R6, FILIP1L, NFIA, QPRT, SETX, AGTPBP1, FMNL3, COL18A1, ANKRD16, HIVEP3, SKI, DIP2B, LPAR6, C1QA, RPS6KA3, SOX12, TIAM1, RFTN1, DHTKD1, WNT2B, ZNF280D, MLLT6, SPECC1, ARGLU1, CRADD, MT-CO1, FADS1, KIF16B, RASGEF1C, ACSS2, SEMA4D, MVB12B, DENND4A, MAX, PRCP, NLRP1, PPM1K, MGAT4A, GPAT3, TTC7A, FAM177B, CPEB3, JAG2, CD74, SNX20, LDLRAD4, SRGAP2, KIRREL3, CCND1, TAB2, KCNMB1, PRAM1, TTYH2, RGP1, ZNF710, ATP2C1, IREB2, IMPA2, PARM1, TESC, MAML3, SIRPB2, MAMDC2, RASSF8, MMP28, SLC9A9, CCDC102B, IRS2, NCOR2, DSE, NEDD4L, ZBTB20, ST8SIA4, ARL15, MS4A4E, RNF145, ZNF124, MPZL1, ATG10, TGFB1, MPPE1, CSF3R, GRK5, PID1, PLB1, SMARCA2, DCAF6, CHPT1, LPAR1, LYVE1, ZNF439, WDFY3, PPP1R18, ATP8B4, P2RY14, ARHGAP15, GMIP, JAK3, ATRX, RAB32, TLR1, TAF15, IRAK3, ZNF780B, DAB2IP, FGD2, ADAMTSL2, ETV6, PELI1, EMB, CA8, RALGPS2, ATF7IP, GOLGB1, GIMAP2, SRBD1, ATF6, PICALM, EXT1, PPCDC, CDH23, KIAA0825, P2RY13, WWOX, LPAR5, SSBP3, CHD3, CDK19, COTL1, ERO1B, SREBF2, RAC1, DEPTOR, ITGB5, SIGLEC10, STIM2, FIRRM, CTTNBP2NL, IKZF1, CAMK2D, TMEM156, DIP2A, ERAP2, TNFRSF13C, ZNF689, CSF1R, C3, IRAG2, ZNRF1, KSR1, ADRB1, IL17RA, MRO, INSC, QKI, UBE2E1, OGFRL1, KCNIP1, TAL1, PTGS1, CYRIA, SYT6, ABR, KCNQ1, NXN, GPATCH11, IL6ST, ARID3B, SORL1, GARNL3, SLC7A6, STK24, YPEL2, MEF2C, AZIN2, ZNF721, SELPLG, CYRIB, TRANK1, FCHSD2, CTSC, CNTRL, MCCC1, CHD9, TMT1A, ITM2B, ADCY7, TRIM22, WASHC1, MIA2, RGS18, PRKD3, EPB41, CHD1, ZMAT3, ARHGEF3, SSPN, PPP3CA, RBM41, ANKRD44, UBE3D, C20orf96, ZNF608, MTCL2, TGFA, MAP3K3, PAK1, IL16, ELK3, TOP1, PON2, SETBP1, MOB1B, CCND3, HPSE, CDIN1, TANC1, HRH2, OSBPL11, MCM5, DNAJC13, RCSD1, GPR160, HCK, PHACTR1, SYK, ADGRG1

Column: NIHMS2099510-supplement-3.xlsx-DLAM_gene_sets-Unnamed_13
Genes (160): ACER3, ITGAV, PRKCE, ITGAL, SUSD1, PADI2, CYTH1, APOC1, NFX1, CD9, APOE, GPD2, NLK, GLDN, ALCAM, CLN8, WARS1, FCGR1A, ADARB1, CYTH3, SAMD4A, GGA1, TWSG1, KCNJ5, CHSY3, ADK, TMEM154, ASAH1, HIVEP1, RNF19A, PCLO, TTYH3, NPL, ZNF804A, LPL, OPRM1, GPNMB, SLC25A25, FNIP2, HEG1, ITGAX, TREM2, SMAD3, CDK6, RTTN, ENPP1, LGALS9, PARVG, NCK2, SPP1, TGFBR1, DENND2B, FTH1, UST, MYO1E, DGKH, LRRC39, GAS7, DENND4C, CTSD, DHRS9, SNX24, SLC11A2, CD84, GPX1, LITAF, MSR1, S100A11, CD63, ERGIC1, STARD13, SPIRE1, RAMP1, GNB4, GUCY1A1, EEPD1, WIPF3, HPCAL1, ATP6V0A1, ARID5B, FAM20C, FLT1, RASGEF1B, TMEM144, MGLL, SCIN, DOP1B, RGCC, ACSL1, BCL2, ZC3H12C, PFKP, IQGAP1, ADAMTS17, P2RX4, PTPRG, NIBAN1, LIMS1, NAP1L1, CORO1C, PRKCH, VEGFB, SLC11A1, KLF6, KCNJ2, SQSTM1, TMEM51, EIF1, BCL6, MORC1, ASAP1, TPRG1, CD83, CACNA1A, PPARG, PLA2G7, CD58, RASSF3, IFI30, PPM1H, CPM, UGCG, XYLT1, TYMP, FNDC3B, DTNA, CHSY1, MAFB, GALNT1, ADAM17, CADM1, ALAS1, TXNRD1, OLR1, UBE2J1, TIGD4, ATG7, ARHGEF10L, TMEM117, DSCAM, DLGAP4, GYPC, PDGFA, IFNLR1, FRMD4B, MITF, PDPN, LIPA, PTCRA, SGPP1, MAP4K3, ELL2, MAP4, MINK1, FARP1, RASGRP3, CD226, FAM107B, DPYD, RHEB
